Paper: PMC10838262 (part 2 of 2)
Gene lists read by software from the paper's tables and supplementary files (Rummagene). Names were converted to human gene symbols, whatever the organism studied; row order is not kept.

Column: 18_2023_5107_MOESM8_ESM.xlsx-NAT10-RIP-1_n_NAT10-RIP-2-Unnamed_21
Genes (1145): AARS2 ABCB1 ABCC10 ABHD17A ABLIM3 ABR ACO2 ACSF3 ACSM3 ACTB ACTG1 ACTN1 ACTN4 ACTR1A ADAR ADCY6 ADD1 ADD3 ADGRG1 ADGRL2 ADORA1 AFDN AFF1 AFF4 AFG3L2 AGAP3 AGPAT2 AGRN AHCY AHNAK AHNAK2 AKAP12 AKAP17A AKAP8 AKAP8L AKR1B1 AKT1 ALDH3A1 ALDOA ALKBH3 ALPK2 AMN AMOTL2 AMPD2 AMZ1 ANAPC16 ANGPTL4 ANKIB1 ANKMY1 ANKRD11 ANKRD36 ANPEP ANXA2 AP1B1 AP2A2 AP2M1 AP2S1 AP3B2 AP3D1 AP5Z1 APBA2 APBB2 APLP2 APOL1 APP ARB2A ARF1 ARFGAP1 ARHGAP35 ARHGAP45 ARHGEF4 ARHGEF40 ARID1A ARID1B ARID2 ARL17A ARMC6 ASMTL ATAD2 ATE1 ATG16L1 ATG9A ATN1 ATP13A1 ATP2A2 ATP5F1A ATP5F1B ATP5F1D ATXN1 ATXN1L ATXN2L AURKAIP1 AVEN B2M BACE2 BACH1 BAZ2A BBC3 BCAR1 BCAR3 BCKDK BCL2 BCL2L1 BCL2L13 BCL9L BCLAF1 BCOR BCR BHLHE40 BICC1 BIN1 BIRC6 BLTP3A BOLA2 BOP1 BRAP BRAT1 BRD1 BRD2 BRD3 BRF1 BRINP1 BRPF1 BRPF3 BSG BTBD6 C12orf75 C19orf25 C19orf53 C1orf198 C2CD3 C8orf58 C9 CACHD1 CACTIN CADM1 CALR CAMK2G CAMSAP1 CAND1 CANT1 CANX CAPG CAPN1 CAPN10 CAPN15 CAPN2 CAPNS1 CAPRIN1 CAPRIN2 CASC3 CASKIN2 CC2D1A CCAR2 CCBE1 CCDC137 CCDC86 CCDC88C CCDC9B CCM2 CCN1 CCNB1 CCND1 CCNF CCNI CCNL2 CCT3 CCT5 CD151 CD276 CD2BP2 CD320 CD82 CDC20 CDC37 CDCA5 CDH6 CDK13 CDK14 CDK16 CDK4 CDK6 CDKN1A CDKN1B CDKN2A CDR2 CDYL CELSR1 CELSR3 CENPF CEP112 CEP250 CERCAM CES2 CFL1 CFLAR CHAF1A CHCHD3 CHD4 CHLSN CIMIP2A CIZ1 CKAP4 CKAP5 CKB CLASP1 CLIP2 CLIP3 CLSTN1 CLTC CMIP CNDP2 CNN2 CNN3 CNOT1 CNOT12 CNOT3 CNP CNTN5 COBLL1 COL6A2 COL6A3 COL8A1 COLGALT1 CORO1B CORO1C CRACR2B CRK CRKL CRLS1 CRMP1 CRTC2 CSNK1A1 CSNK1D CSNK1E CSRNP2 CSRP1 CTBP1 CTCF CTNNA1 CTNNB1 CTNND1 CTRL CTSA CTSD CTTN CTTNBP2 CUEDC1 CUEDC2 CUX1 CXXC5 CYB5R3 CYC1 CYREN DAG1 DAPK1 DAPK3 DAXX DBN1 DCAF5 DCAF6 DCTN1 DDB1 DDX17 DDX23 DDX24 DDX42 DDX5 DDX6 DEF8 DGKI DGKZ DHRSX DHX15 DHX30 DHX34 DHX38 DIAPH1 DLC1 DLG5 DLGAP4 DMGDH DMPK DNAJB2 DNAJC11 DNAJC16 DNAJC22 DNAJC5 DNM2 DNMT1 DOP1B DOT1L DPP4 DPP9 DSE DST DTYMK DXO DYNC1H1 EBP ECE1 EDC4 EEA1 EEF1A1 EEF1D EEF2 EGFR EHBP1L1 EHD1 EHMT1 EIF1 EIF2AK1 EIF3B EIF3I EIF4G1 EIF4G2 EIF6 ELOVL1 EMILIN2 ENC1 EPB41L2 EPG5 EPHA2 EPHB4 EPN1 EPN2 ERAP2 ERC1 ERCC1 ERCC2 ERF ESPL1 ESYT1 ETFA EXOC7 EXT1 EZR FADS2 FAM120AOS FAM120B FAM156A FAM171A1 FAM193B FAM20C FASN FASTKD4 FBH1 FBRS FBRSL1 FBXL16 FBXL18 FBXO31 FBXO34 FBXW5 FHL2 FHOD3 FILIP1L FKBP10 FKBP8 FLII FLNA FLNB FLNC FLYWCH1 FN1 FOXK1 FOXM1 FOXO3B FOXP1 FRMD6 FSCN1 FSTL1 FSTL3 FTCD FUCA2 FUS FZR1 GADD45B GAK GALK1 GALNT10 GALNT14 GAPDH GARIN2 GBP3 GCC1 GCDH GCN1 GET3 GGA3 GIPC1 GLE1 GLS GLT8D2 GNA12 GNAI2 GNAS GNB2 GOLGA2 GOLGA3 GOLM2 GON4L GPATCH2L GPATCH8 GPC1 GPS1 GSE1 GTF2F1 GTF3C4 GTF3C5 GTPBP2 GUCD1 GUF1 H2AC6 H2AJ H2AX H2BC15 H2BC18 H3C12 H4C14 H4C16 HCFC1 HDAC7 HDLBP HELZ2 HERC2 HFE HGS HJURP HK1 HLA-A HLA-B HLA-C HMGCS1 HNRNPA1L3 HNRNPL HNRNPM HNRNPU HNRNPUL1 HOOK2 HOXB7 HOXD10 HPS4 HSD17B10 HSP90AA1 HSPA8 HSPB1 HSPD1 HSPG2 HTT HUWE1 ICAM1 IDUA IGF1R IGF2R IGFBP3 IGFBP6 IGFBP7 IL18BP IL32 IL6ST ILF3 INCENP INF2 INO80 INPPL1 INTS1 IQGAP3 IRAK1 IRF3 IRGQ IRS1 IST1 ITGA3 ITGA5 ITGB5 ITGB6 ITGB8 ITPKC IVD IWS1 JADE2 JMJD7-PLA2G4B JRK KANK1 KANK2 KARS1 KATNIP KAZN KCNN4 KCTD1 KDELR2 KDM2A KDM2B KDM3B KDM4B KDM4C KDM5A KDM5C KHDRBS3 KHSRP KIAA1671 KIF18B KIF1C KIF3C KIFC1 KLC1 KLC4 KLF16 KLHDC4 KLHL25 KLHL8 KMT2A KMT2B KMT2D KMT2E KNL1 KPNA2 KPNA6 KPNB1 KRT19 KRT8 KRT80 KYAT3 LAMA1 LAMA5 LAMB2 LAMB3 LAMC2 LARP1 LARP1B LDLR LEMD2 LETM1 LGALS3BP LHX1 LIMA1 LIPA LMNA LMNB1 LMNB2 LONP1 LOXL2 LPP LRATD2 LRBA LRP10 LRP5 LRRC28 LRRC37B LRRFIP1 LSR LSS LTBP2 LTBP3 LTBP4 MACF1 MAD1L1 MADD MAEA MAGEA2 MAGED1 MAGED2 MAGED4 MAGED4B MAGI1 MAML1 MAN2B2 MAP1B MAP2K2 MAP2K3 MAP3K11 MAP4 MAP7D1 MAPK8IP3 MAPKAP1 MARCKSL1 MARK3 MAST2 MATR3 MAVS MBD3 MBOAT7 MBTPS1 MCM2 MCM3 MCM4 MCM5 MCM7 MECP2 MED10 MED16 MED24 MEGF6 MEGF8 MEPCE MFSD12 MGA MGAT1 MGLL MICAL2 MICAL3 MICALL1 MIDEAS MIF MKI67 MLF2 MMP14 MMP24OS MORF4L2 MPRIP MRC2 MRFAP1 MRPL18 MRPL37 MRPL49 MSL1 MT-ND5 MTCH1 MTCL1 MTFR1L MTG2 MTUS1 MTX1 MUC1 MUC5AC MVD MVP MYBBP1A MYH9 MYLK MYO5A MYO9B NADK NAIF1 NAV1 NAV2 NBPF11 NBPF8 NBPF9 NCAM1 NCAPD2 NCAPG2 NCEH1 NCOR1 NDST1 NDUFA3 NDUFV3 NEFL NELFE NEU1 NF2 NFIC NFIX NFKB2 NFKBIE NFKBIL1 NFRKB NIBAN1 NIBAN2 NISCH NLGN4Y NLRP1 NNMT NNT NOL4L NOLC1 NOMO3 NONO NOP2 NOP53 NOSIP NPIPA1 NPIPB4 NPIPB5 NPLOC4 NRBP2 NRM NRP2 NSD1 NSD2 NTSR1 NUCLEOLIN NUDCD3 OS9 OXR1 P3H1 P4HB PAF1 PAFAH1B1 PALM PALM2AKAP2 PAN3 PARG PARP14 PCK2 PCNP PCNT PCNX1 PCNX2 PCNX3 PCOLCE2 PCSK5 PDCD11 PDLIM2 PDLIM7 PDXK PDZK1 PDZK1IP1 PEA15 PEF1 PEG10 PEX26 PFKFB3 PFKL PGAM1 PGK1 PHACTR4 PHF13 PHF19 PHF20 PHLDB1 PHRF1 PIEZO1 PINK1 PIWIL4 PKD1 PKM PKN1 PKP4 PLAU PLCB4 PLCG1 PLCXD2 PLEKHG2 PLEKHG3 PLIN2 PLK1 PLK2 PLOD1 PLXDC2 PLXNA1 PLXNA3 PLXNB2 PMEPA1 PMF1 PML POFUT1 POGZ POLA2 POLD4 POLE POLR2A POLR2J2 POLR2J3 POLR3H POMT1 PPM1F PPM1G PPP1R10 PPP1R12C PPP1R13L PPP1R18 PPP1R2B PPP1R37 PPP2R1A PPP4C PPRC1 PRDX1 PRDX2 PRICKLE1 PRKAA1 PRKCSH PRKDC PROSER3 PRPF40B PRPF8 PRR5L PRRC2A PRRC2B PSAP PSKH1 PSMB7 PSMC5 PSMD2 PSMD7 PSME3IP1 PTBP1 PTGFRN PTPN23 PTPRB PTPRF PTRH2 PTTG1IP PUF60 PUS1 PVR PXN QPRT QRICH1 RAB11FIP5 RAB1A RAB35 RAB3GAP2 RAB40C RAB5C RABL6 RALY RAPGEF1 RAVER1 RBFOX2 RBM12B RBM33 RBM4 RBM47 RBM6 RELB RETREG2 REXO1 REXO4 RFC2 RFWD3 RGL2 RGS12 RHEX RHOC RIN1 RIPK1 RIPOR1 RNF185 RNF213 RNF216 RNF4 RNF40 RNPEPL1 ROBO2 ROCK2 RPH3AL RPL13A RPL29 RPL3 RPL41 RPL8 RPN1 RPS15 RPS19 RPS6KA4 RPS9 RPTOR RPUSD1 RRAD RTEL1 RUNX2 RUSC2 S100A10 S100A14 SACK1G SACK1H SAE1 SAFB SAFB2 SALL3 SAMD10 SAMD4B SART3 SCAF11 SCAMP4 SCLT1 SCO1 SCRIB SDF4 SEC61A1 SELENOM SELENON SEMA4D SEPTIN9 SERPINA1 SERPINE1 SERPINH1 SF3A1 SF3B1 SF3B2 SF3B3 SFI1 SGSH SH3GLB2 SHROOM3 SIL1 SIN3B SIPA1L3 SKI SKIC2 SLC19A1 SLC1A4 SLC25A32 SLC2A1 SLC35E2B SLC38A10 SLC39A7 SLC43A3 SLC4A2 SLC51A SLC52A2 SLC66A1 SLFN11 SMG5 SMG9 SMIM11 SMPD4 SMTN SND1 SNRNP200 SNX19 SNX22 SOX6 SPAG5 SPARC SPATA21 SPATS2L SPDYA SPECC1L SPG7 SPHK1 SPIDR SPMAP2L SPP1 SPTAN1 SPTB SPTBN1 SPTBN2 SQSTM1 SRCAP SREBF1 SRGAP2B SRRM2 SRRT SRSF2 SSH1 SSNA1 SSR2 SSRP1 STAT1 STK10 STK11 SUGP2 SUN1 SUPT5H SUPT6H SURF6 SYK SYMPK SYNPO SYT15 TACC3 TADA3 TAF4 TAGLN2 TAOK2 TAPBP TBC1D10B TBC1D22A TBC1D9B TCERG1 TCF19 TCF25 TCF3 TCOF1 TDP1 TENM3 TEP1 TET3 TGFA TGFB2 TGFB3 TGFBI TGM2 TGOLN2 THBS1 THOP1 TIMM23B TINAGL1 TJAP1 TKT TLN1 TMBIM1 TMCO4 TMED1 TMED9 TMEM167B TMEM222 TMEM259 TMEM47 TNC TNFAIP1 TNFAIP2 TNFAIP3 TNFRSF12A TNFSF10 TNIP1 TNK2 TNPO2 TNRC6A TOE1 TONSL TOP3A TP53BP1 TP53BP2 TPD52L2 TPI1 TPM1 TPM4 TPRA1 TPRN TRABD2A TRAF2 TRAF7 TRAPPC10 TRAPPC12 TRIM25 TRIM26 TRIM28 TRIM8 TRIO TRIOBP TRIP10 TRIP12 TRIP6 TRIR TRMT2A TRO TRPC4AP TRRAP TSEN34 TSPAN14 TSPAN33 TSPAN9 TSSC4 TTC3 TUBA1B TUBA1C TUBA4A TUBB TUBB2A TUBB2B TUBB3 TUBB6 TUBGCP6 TXNDC5 TXNIP TYK2 TYMS UBA1 UBB UBC UBE2J2 UBE2O UBE2Z UBL4A UBN1 UBQLN1 UBR4 UBXN6 UGCG UGT1A6 UHRF1 UPF1 UQCRC1 URGCP USP10 USP22 USP34 USP42 USP43 VAC14 VARS1 VASP VAT1 VCAM1 VCAN VCL VCP VEGFA VEGFB VIM VOPP1 VPS53 WDR1 WDR55 WDR6 WDR62 WDR81 WFS1 WIZ WWC1 XPC XRCC3 YBX1 YBX2 YTHDF2 YTHDF3 YWHAB YWHAH YWHAQ YWHAZ ZACN ZBTB10 ZBTB7B ZC3H11A ZC3H11B ZC3H4 ZDHHC7 ZFAND3 ZFAT ZFHX3 ZFHX4 ZFTRAF1 ZGPAT ZKSCAN1 ZMYM3 ZMYND8 ZNF135 ZNF274 ZNF276 ZNF286A ZNF317 ZNF318 ZNF329 ZNF335 ZNF394 ZNF44 ZNF462 ZNF496 ZNF573 ZNF592 ZNF598 ZNF608 ZNF609 ZNF618 ZNF665 ZNF687 ZNF707 ZNF808 ZNF83 ZRANB3 ZYX

Column: 18_2023_5107_MOESM8_ESM.xlsx-NAT10-RIP-1_n_NAT10-RIP-2-Unnamed_27
Genes (1391): AARS2 ABCB1 ABCC10 ABHD17A ABHD2 ABLIM3 ABR ACO2 ACSF3 ACSM3 ACTB ACTG1 ACTN1 ACTN4 ACTR1A ADAR ADCY6 ADD1 ADD3 ADGRE3 ADGRE5 ADGRG1 ADGRL1 ADGRL2 ADORA1 ADRA1B AFDN AFF1 AFF4 AFG3L2 AGAP1 AGAP3 AGPAT2 AGRN AHCY AHNAK AHNAK2 AKAP12 AKAP13 AKAP8 AKAP8L AKR1B1 AKT1 ALDH3A1 ALDOA ALKBH3 ALPK2 AMBRA1 AMD1 AMN AMOTL2 AMPD2 AMZ1 ANAPC16 ANGPTL4 ANK2 ANKDD1A ANKH ANKIB1 ANKMY1 ANKRD11 ANKRD17 ANKRD18A ANKRD33B ANKRD36 ANKRD62 ANPEP ANXA2 AP1B1 AP2A2 AP2M1 AP2S1 AP3B2 AP3D1 AP5Z1 APBA2 APBB2 APCDD1L APLP2 APOL1 APP AQP4 ARB2A ARF1 ARFGAP1 ARHGAP17 ARHGAP35 ARHGAP45 ARHGDIA ARHGEF35 ARHGEF4 ARHGEF40 ARID1A ARID1B ARID2 ARMC6 ASIC2 ASMT ASMTL ASPH ASRGL1 ATAD2 ATAD3A ATE1 ATG16L1 ATG9A ATN1 ATP13A1 ATP2A2 ATP5F1A ATP5F1B ATP5F1D ATXN1 ATXN2L ATXN7L3B AURKAIP1 AVEN AVL9 B2M B3GALT5 BACE2 BACH1 BAZ2A BAZ2B BBC3 BCAR1 BCAR3 BCKDHA BCKDK BCL2 BCL2L1 BCL2L13 BCL9L BCLAF1 BCOR BCR BHLHE40 BICC1 BIN1 BIRC6 BLTP3A BOK BOLA2B BOP1 BRAP BRAT1 BRD1 BRD2 BRD3 BRF1 BRINP1 BRPF1 BRPF3 BSG BTBD6 C12orf75 C19orf25 C19orf53 C1orf198 C2CD3 C2orf81 C6orf47 CACHD1 CACTIN CADM1 CALM2 CALR CAMK2G CAMSAP1 CAND1 CANT1 CANX CAPG CAPN1 CAPN10 CAPN15 CAPN2 CAPNS1 CAPRIN1 CAPRIN2 CASC3 CASKIN2 CC2D1A CCAR2 CCBE1 CCDC107 CCDC137 CCDC22 CCDC86 CCDC88C CCDC9B CCM2 CCN1 CCNB1 CCND1 CCNF CCNI CCNL2 CCSER1 CCT3 CCT5 CD151 CD24 CD276 CD2BP2 CD320 CD58 CD81 CD82 CDC20 CDC37 CDC42EP3 CDCA5 CDH12 CDH6 CDK13 CDK14 CDK16 CDK4 CDK6 CDKN1A CDKN1B CDKN2A CDR2 CDYL CEACAM19 CELSR1 CELSR3 CENPF CEP112 CEP250 CERCAM CES2 CFL1 CFLAR CGNL1 CHAF1A CHCHD3 CHD4 CHLSN CIMIP2A CIZ1 CKAP4 CKAP5 CKB CLASP1 CLEC1A CLIC2 CLIP2 CLIP3 CLSTN1 CLTC CMIP CMTM8 CNDP2 CNN2 CNN3 CNOT1 CNOT12 CNOT3 CNP CNTN5 COBLL1 COL6A2 COL6A3 COL8A1 COLGALT1 CORO1B CORO1C CPE CPNE4 CRACR2B CRCP CRK CRKL CRLS1 CRMP1 CRTC2 CSF1R CSMD3 CSNK1A1 CSNK1D CSNK1E CSRNP2 CSRP1 CSRP3 CTAGE8 CTBP1 CTCF CTNNA1 CTNNB1 CTNND1 CTRL CTSA CTSD CTTN CTTNBP2 CUEDC1 CUEDC2 CUX1 CWF19L1 CXXC5 CYB5R3 CYC1 CYREN DAB2 DAG1 DAPK1 DAPK3 DAXX DBN1 DBX2 DCAF5 DCAF6 DCTN1 DDB1 DDX17 DDX23 DDX24 DDX42 DDX5 DDX6 DEF8 DEGS1 DERL1 DGAT1 DGKI DGKZ DHRSX DHX15 DHX30 DHX34 DHX38 DIAPH1 DLC1 DLG5 DLGAP4 DMGDH DMPK DMWD DNAH6 DNAJB2 DNAJC11 DNAJC16 DNAJC22 DNAJC5 DNASE2 DNM2 DNMBP DNMT1 DOP1B DOT1L DPP4 DPP9 DSE DST DTYMK DXO DYNC1H1 EBP ECE1 EDARADD EDC4 EDEM2 EEA1 EEF1A1 EEF1D EEF2 EFHC2 EGFR EGLN2 EHBP1L1 EHD1 EHD2 EHHADH EHMT1 EIF1 EIF2AK1 EIF2B5 EIF3B EIF3C EIF3I EIF4A1 EIF4G1 EIF4G2 EIF6 ELF2 ELOVL1 EMILIN2 ENC1 EPB41L2 EPG5 EPHA2 EPHA5 EPHB4 EPN1 EPN2 ERAP2 ERC1 ERCC1 ERCC2 ERF ESPL1 ESYT1 ETFA EXOC7 EXT1 EZR FAAH2 FADS2 FAM111A FAM120A FAM120AOS FAM120B FAM156A FAM171A1 FAM174B FAM193B FAM20C FAM89A FASN FASTKD4 FBH1 FBRS FBRSL1 FBXL16 FBXL18 FBXO34 FBXW5 FEM1A FER FHL2 FHOD3 FILIP1L FKBP10 FKBP8 FLCN FLG2 FLII FLNA FLNB FLNC FLYWCH1 FMN2 FMNL2 FMO5 FN1 FOXK1 FOXM1 FOXP1 FRMD6 FSCN1 FSTL1 FSTL3 FTCD FUCA2 FUS FUT4 FZR1 GABRR2 GADD45B GAK GALK1 GALNT10 GALNT14 GAPDH GAREM1 GARIN2 GAS6 GATAD2B GBA3 GBP3 GCC1 GCDH GCN1 GET3 GGA3 GIPC1 GLE1 GLS GLT8D2 GLYR1 GNA12 GNAI2 GNAS GNB1L GNB2 GOLGA2 GOLGA3 GOLGA6L10 GOLGA6L9 GOLGA8A GOLM2 GON4L GPATCH2L GPATCH8 GPC1 GPR176 GPS1 GSE1 GSTA4 GTF2F1 GTF3C4 GTF3C5 GTPBP2 GUCD1 GUF1 H1-10 H2AC17 H2AC6 H2AJ H2AX H2BC11 H2BC15 H2BC18 H4C14 H4C16 HCFC1 HDAC7 HDLBP HECTD2 HELZ2 HERC2 HGS HJURP HK1 HKDC1 HLA-A HLA-B HLA-C HM13 HMGCS1 HNRNPL HNRNPM HNRNPU HNRNPUL1 HOXA7 HOXB2 HOXB7 HOXD10 HPS4 HRNR HS2ST1 HSD17B10 HSH2D HSP90AA1 HSPA12A HSPA1L HSPA8 HSPB1 HSPD1 HSPG2 HTT HUWE1 HYOU1 ICAM1 ID4 IDI1 IDUA IFT38 IGF1R IGF2R IGFBP3 IGFBP6 IGFBP7 IL18BP IL32 IL6R IL6ST ILF3 INCENP INF2 INHBA INO80 INPPL1 INTS1 IQGAP3 IRAK1 IRF3 IRS1 IST1 ITGA3 ITGA5 ITGAV ITGB5 ITGB6 ITGB8 ITPKC IVD IWS1 JADE2 JMJD7 JRK KANK1 KANK2 KARS1 KATNAL1 KATNIP KAZN KCNMB3 KCNN4 KCTD1 KDELR2 KDM2A KDM2B KDM3B KDM4B KDM4C KDM5A KDM5C KHDRBS3 KHSRP KIAA1671 KIF18B KIF1C KIF24 KIF2C KIF3C KIFC1 KLC1 KLC4 KLF16 KLHL25 KLHL8 KMT2A KMT2B KMT2D KMT2E KNL1 KPNA2 KPNA6 KPNB1 KRT19 KRT8 KRT80 KYAT3 LAMA1 LAMA5 LAMB2 LAMB3 LAMC2 LARP1 LARP1B LARS2 LASP1 LDLR LEMD2 LETM1 LGALS3BP LHFPL3 LHX1 LIMA1 LIPA LIPE LMCD1 LMNA LMNB1 LMNB2 LONP1 LOXL2 LPP LRATD2 LRBA LRP1 LRP10 LRP5 LRRC28 LRRC37B LRRFIP1 LRRK1 LSR LSS LTBP2 LTBP3 LTBP4 LTC4S LYST MACF1 MAD1L1 MADD MAEA MAFK MAGEA2 MAGED1 MAGED2 MAGED4 MAGED4B MAGI1 MAL2 MAMDC2 MAN2B2 MAP1B MAP1S MAP2K2 MAP2K3 MAP3K11 MAP3K13 MAP4 MAP7D1 MAPK14 MAPK8IP3 MAPKAP1 MARCKSL1 MARK1 MARK3 MAST2 MATR3 MAVS MAZ MBD3 MBOAT7 MBTPS1 MC1R MCM2 MCM3 MCM4 MCM5 MCM7 MDC1 MECOM MECP2 MED10 MED16 MED24 MEGF6 MEGF8 MELTF MEPCE MFSD12 MGA MGAT1 MGLL MGST2 MICAL2 MICAL3 MICALL1 MICOS10-NBL1 MIDEAS MKI67 MLF2 MLLT6 MMP14 MORF4L2 MOV10 MPRIP MRC2 MRFAP1 MRPL18 MRPL37 MRPL49 MSL1 MT-CO1 MT-CO2 MT-ND1 MT-ND4L MT-ND5 MT-ND6 MTCH1 MTCL1 MTFR1L MTG2 MTUS1 MTX1 MUC1 MUC5AC MUC5B MVD MVP MYBBP1A MYH9 MYLK MYO15A MYO5A MYO9B NADK NAIF1 NAV1 NAV2 NAXD NBEAL1 NBPF11 NBPF20 NBPF9 NCAM1 NCAPD2 NCAPG2 NCEH1 NCK2 NCOR1 NDST1 NDUFA3 NDUFV3 NEDD9 NEFL NEGR1 NELFE NEU1 NF2 NFIC NFIX NFKB2 NFKBIE NFKBIL1 NFRKB NHSL1 NIBAN1 NIBAN2 NISCH NLGN4Y NLRP1 NNMT NNT NOL4L NOLC1 NOMO3 NONO NOP2 NOP53 NOSIP NPIPA1 NPIPA7 NPIPA8 NPIPB3 NPIPB4 NPIPB5 NPLOC4 NRBP2 NRM NRP2 NSD1 NSD2 NTSR1 NUCLEOLIN NUDCD3 NUMA1 NXPE4 OAS3 OCLN OGFRL1 OOEP OPHN1 OS9 OXR1 P3H1 P4HB PAF1 PAFAH1B1 PALM PALM2AKAP2 PAM16 PAN3 PARG PARP14 PARP2 PAX8 PCBP1 PCDH11X PCDH11Y PCK2 PCNP PCNT PCNX1 PCNX2 PCNX3 PCOLCE2 PCSK5 PDCD11 PDE3A PDLIM2 PDLIM7 PDXDC1 PDXK PDZK1 PDZK1IP1 PEA15 PEF1 PEG10 PFKFB3 PFKL PGAM1 PGK1 PHACTR4 PHC2 PHF13 PHF19 PHF20 PHKG2 PHLDA1 PHLDB1 PHLDB2 PHRF1 PIEZO1 PIKFYVE PINK1 PKD1 PKM PKN1 PKP4 PLAU PLCB4 PLCG1 PLEKHG2 PLEKHG3 PLEKHM1 PLEKHM2 PLIN2 PLK1 PLK2 PLOD1 PLXDC2 PLXNA1 PLXNA3 PLXNB2 PMEPA1 PMF1 PML POFUT1 POGZ POLA1 POLA2 POLB POLD4 POLE POLR2A POLR2J2 POLR2J3 POLR3H POMT1 POTEE POTEI POTEJ PPHLN1 PPM1F PPM1G PPP1CB PPP1R10 PPP1R12B PPP1R12C PPP1R13L PPP1R18 PPP1R37 PPP2R1A PPP4C PPRC1 PRDX2 PRICKLE1 PRICKLE2 PRKAA1 PRKCSH PRKDC PROSER2 PROSER3 PRPF40B PRPF8 PRR5L PRRC2A PRRC2B PSAP PSKH1 PSMB7 PSMC5 PSMD14 PSMD2 PSMD7 PSME3IP1 PTBP1 PTGFRN PTPN23 PTPRB PTPRF PTPRG PTRH2 PTTG1IP PUF60 PUS1 PXN PXYLP1 QPRT QRICH1 RAB11B RAB11FIP5 RAB1A RAB1B RAB3GAP2 RAB40C RAB5C RABL6 RAC2 RALY RAPGEF1 RAVER1 RBFOX2 RBM12B RBM33 RBM4 RBM47 RBM5 RCC2 RELB REPIN1 RETREG2 REXO1 REXO4 RFC2 RFWD3 RGL2 RGS12 RHEX RHOC RIN1 RIPK1 RIPK4 RIPOR1 RIPOR2 RLIM RNF157 RNF185 RNF213 RNF216 RNF217 RNF26 RNF4 RNF40 RNPEPL1 ROBO2 ROCK2 RPH3AL RPL13A RPL29 RPL3 RPL41 RPL8 RPN1 RPS15 RPS19 RPS29 RPS6KA2 RPS6KA4 RPS9 RPSA2 RPTOR RPUSD1 RRAD RRP7A RSKR RTBDN RTEL1 RUMY4 RUNX2 RUSC2 S100A10 S100A14 SACK1G SACK1H SAE1 SAFB SAFB2 SALL3 SAMD10 SAMD4B SAPCD2 SART3 SAXO1 SCAF11 SCAMP4 SCD SCLT1 SCO1 SCRIB SDF4 SEC61A1 SELENOM SELENON SEMA4D SEMA5A SEMA6D SENP3 SEPTIN9 SERINC4 SERPINA1 SERPINE1 SERPINH1 SETD4 SF3A1 SF3B1 SF3B2 SF3B3 SFI1 SGSH SH3GLB2 SH3RF3 SHROOM2 SHROOM3 SIL1 SIN3B SIPA1L3 SKI SKIC2 SLC19A1 SLC1A4 SLC25A29 SLC25A32 SLC2A1 SLC35E2B SLC35F1 SLC35F2 SLC38A10 SLC39A7 SLC43A3 SLC4A2 SLC51A SLC52A2 SLC66A1 SLFN11 SMG5 SMG9 SMIM11 SMOC1 SMPD4 SMTN SND1 SNRNP200 SNRPN SNX19 SNX22 SNX6 SOX6 SOX9 SPARC SPATA21 SPATS2L SPECC1L SPG7 SPHK1 SPIDR SPMAP2L SPP1 SPPL3 SPTAN1 SPTB SPTBN1 SPTBN2 SQSTM1 SRCAP SREBF1 SRRM2 SRRT SRSF2 SSH1 SSNA1 SSR2 SSRP1 STAT1 STEAP1B STK10 STK11 SUGP2 SULT1A4 SUN1 SUN2 SUPT5H SUPT6H SURF6 SYK SYMPK SYNGR3 SYNPO SYT15 TACC3 TADA3 TAF4 TAGLN2 TAOK2 TAOK3 TAPBP TATDN2 TBC1D10B TBC1D22A TBC1D9 TBC1D9B TBCA TCERG1 TCF19 TCF25 TCF3 TCOF1 TDP1 TENM3 TEP1 TET3 TEX36 TGFA TGFB2 TGFB3 TGFBI TGIF2 TGM2 TGOLN2 THBS1 THOP1 TIMM23B TIMP2 TINAGL1 TJAP1 TJP1 TKT TLN1 TMBIM1 TMCO4 TMED1 TMED9 TMEM167B TMEM222 TMEM259 TMEM44 TMEM47 TMPO TNC TNFAIP1 TNFAIP2 TNFAIP3 TNFRSF12A TNFSF10 TNIP1 TNK2 TNPO2 TNRC6A TOE1 TONSL TOP3A TP53BP1 TP53BP2 TPD52L2 TPI1 TPM1 TPM4 TPRA1 TPRN TRABD2A TRAF2 TRAF7 TRAPPC10 TRAPPC12 TRIM25 TRIM26 TRIM28 TRIM8 TRIO TRIOBP TRIP10 TRIP12 TRIP6 TRIR TRMT2A TRO TRPC4AP TRRAP TSEN34 TSPAN14 TSPAN33 TSPAN9 TSSC4 TTC3 TUBA1B TUBA1C TUBA4A TUBA8 TUBB TUBB2A TUBB2B TUBB3 TUBB6 TUBGCP6 TXNDC5 TXNIP TXNRD1 TYK2 TYMS UBA1 UBAC2 UBB UBC UBE2J2 UBE2O UBE2Z UBL4A UBN1 UBQLN1 UBR4 UBXN6 UGCG UGT1A10 UGT1A8 UHRF1 UPF1 UQCRC1 URGCP USP10 USP22 USP34 USP42 USP43 UTP14A VAC14 VARS1 VASP VAT1 VAV2 VCAM1 VCAN VCL VCP VEGFA VEGFB VIM VOPP1 VPS53 VWA8 WDR1 WDR47 WDR55 WDR6 WDR62 WDR81 WFS1 WIZ WWC1 XKR4 XPC XRCC3 XRCC5 YBX1 YBX2 YTHDF2 YTHDF3 YWHAB YWHAH YWHAQ YWHAZ ZACN ZBTB10 ZBTB20 ZBTB7B ZC3H11A ZC3H4 ZDHHC7 ZFAND3 ZFAT ZFHX3 ZFHX4 ZFTRAF1 ZGPAT ZKSCAN1 ZMYM3 ZMYM4 ZMYND8 ZNF135 ZNF229 ZNF274 ZNF276 ZNF286A ZNF317 ZNF318 ZNF329 ZNF335 ZNF35 ZNF394 ZNF417 ZNF44 ZNF462 ZNF485 ZNF486 ZNF496 ZNF573 ZNF592 ZNF593 ZNF598 ZNF608 ZNF609 ZNF618 ZNF660 ZNF665 ZNF687 ZNF700 ZNF707 ZNF8 ZNF808 ZNF83 ZRANB3 ZSCAN1 ZYX
